Paper: PMC4585449
Source: Rummagene, which extracts columns of genes from supplementary tables. Genes are given as human symbols even where the study used another organism, and not in the table's order.

Column: mgg30003-0413.nxml--Gene
Caption: the proband’s WGS data for genes harboring rare biallelic single-nucleotide and compound heterozygous variants (Table**1**)  Other variants identified during whole-genome sequencingCompound heterozygous variantsMBD3L5PRNDSIRT6Homozygous alternate variantsEPHA10OLA1
Genes (5): EPHA10, MBD3L5, OLA1, PRND, SIRT6
